Paper: PMC9279437
Source: Rummagene, which extracts columns of genes from supplementary tables. Genes are given as human symbols even where the study used another organism, and not in the table's order.

Column: 41597_2022_1532_MOESM1_ESM.docx-0-Target
Caption: confirmed hits. From the 110 compounds, 66 have a SI > 2 (Supp. Table **S1**)  Supplementary Table 1
Genes (20): ACACB, AHCY, CDK7, DRD2, EHMT2, EPHX1, ESR1, GCGR, HNMT, HPRT1, MET, PIK3C3, PLK4, PSMB1, PTGES, PTP4A3, RAB9A, SLC22A6, SLC2A1, SLC6A3
